Gene lists read by software from the paper's tables and supplementary files (Rummagene). Names were converted to human gene symbols, whatever the organism studied; row order is not kept.

Genes (14): FGF8, GLI1, GLI3, GREM1, HAND2, HOXD11, HOXD12, HOXD13, PITX1, PTCH1, SHH, SULF1, TBX4, TBX5
Column: mmc8.xlsx-Table_S7-Probe
Caption: Primers for amplification of ISH probes, see **Table S7**  Table S7. List of RNA In Situ Hybridization Probes Generated for This Study, Related to STAR Methods

Paper: PMC7166081
